Paper: PMC12452110
Source: Rummagene, which extracts columns of genes from supplementary tables. Genes are given as human symbols even where the study used another organism, and not in the table's order.

Column: NIHMS2084066-supplement-Supplementary_Tables.xlsx-Suppl_Table_2-Unnamed_1
Genes (7): ALB, CYP2E1, LSAMP, OTOP1, PRPF40A, SLC25A16, TPT1

Column: NIHMS2084066-supplement-Supplementary_Tables.xlsx-Supp_Table_3a-Unnamed_1
Genes (1459): A1BG, AADAC, AADAT, AASS, ABAT, ABCA6, ABCA8, ABCA9, ABCB1, ABCB11, ABCB4, ABCC3, ABCC5, ABCC9, ABCG2, ABHD14A-ACY1, ABHD2, ABHD5, ABLIM1, ABLIM3, ACAA1, ACAA2, ACACB, ACAD11, ACADL, ACADM, ACAT1, ACLY, ACMSD, ACO1, ACOT12, ACOX1, ACOX2, ACSL1, ACSL4, ACSM2A, ACSM2B, ACSM3, ACSM5, ACTR3C, ACY1, ACY3, ADAM9, ADAMTSL3, ADGRA3, ADGRE1, ADGRG6, ADGRG7, ADH1A, ADH1B, ADH1C, ADH4, ADHFE1, ADI1, ADIRF, ADK, ADRA1A, AFF1, AFM, AFP, AGL, AGMO, AGO1, AGPS, AGTR1, AGXT, AGXT2, AIFM1, AKR1A1, AKR1C4, AKR1C8, AKR1D1, AKR7A3, AKR7L, ALAS1, ALDH18A1, ALDH1A1, ALDH1B1, ALDH1L1, ALDH2, ALDH5A1, ALDH6A1, ALDH7A1, ALDH8A1, ALDH9A1, ALDOB, ALPL, AMDHD1, ANAPC1, ANG, ANGPTL3, ANGPTL4, ANGPTL6, ANKH, ANKRD50, ANLN, ANO5, ANXA10, AOX1, AP2B1, AP3B1, APBA1, APBB1IP, APCDD1, APCS, APMAP, APOA1, APOA5, APOC1, APOC3, APOC4, APOF, APOL1, APOL2, APOL6, AQP3, AR, ARAP2, ARG1, ARHGAP11A, ARHGAP11B, ARHGAP18, ARHGAP42, ARHGEF12, ARHGEF26, ARID3A, ARL2, ARL5B, ARL6IP6, AS3MT, ASAP2, ASL, ASPA, ASPDH, ASS1, ATAD2, ATAD5, ATF5, ATF7IP, ATG14, ATP10A, ATP10D, ATP11C, ATP13A3, ATP2B1, ATP2B2, ATP5MC2, ATP6AP1, ATP8B2, AVPI1, AVPR1A, AXIN2, AZGP1, BAMBI, BARD1, BBOX1, BBS2, BCAM, BCAT1, BCHE, BCKDHB, BCO2, BDH2, BEX1, BHMT, BHMT2, BICD1, BKGD, BLMH, BLNK, BLVRB, BMERB1, BMP10, BMP4, BMP5, BMPER, BMPR1A, BPHL, BRWD3, BTBD2, BTNL2, C18orf54, C1GALT1, C1R, C1RL, C1S, C2, C3, C4A, C4B, C4BPA, C4BPB, C5, C6, C8A, C8B, C8G, C9, CA2, CACNB4, CALU, CAMSAP2, CASC3, CASK, CAST, CASTOR2, CAT, CBR1, CBR4, CBS, CBX5, CCDC102B, CCDC138, CCDC198, CCDC88A, CCDC88C, CCDC93, CCL16, CCNA2, CCNB1, CCNB2, CCND2, CCNG2, CD14, CD24, CD274, CD34, CD5L, CDA, CDC23, CDC37L1, CDC7, CDCA7, CDH11, CDH13, CDHR2, CDHR5, CDK1, CDK4, CDK6, CDON, CDS2, CEACAM1, CEBPZOS, CECR2, CENPE, CENPF, CEP290, CERS5, CES1, CES2, CES3, CES4A, CETP, CFAP69, CFB, CFHR1, CFHR2, CFHR3, CFHR4, CFHR5, CFI, CFL2, CGNL1, CHD3, CHD6, CHD7, CHP1, CHST9, CIDEB, CIP2A, CIRBP, CKAP2, CKAP5, CKB, CLDN1, CLDN10, CLEC1B, CLEC4G, CLEC4M, CLIC1, CLIP1, CLPX, CLSTN1, CLTRN, CLU, CLYBL, CMBL, CMIP, CMTM3, CMYA5, CNDP1, CNDP2, CNGA1, CNIH4, CNOT6, COBL, COL15A1, COL1A1, COL1A2, COL2A1, COL4A1, COL4A2, COLEC10, COLEC12, COPG2, COQ9, COX7B, CP, CPA6, CPD, CPEB3, CPED1, CPM, CPN2, CPNE1, CPNE8, CPSF6, CPT2, CPXM1, CREB3L2, CREB3L3, CRHBP, CRP, CRTAP, CRYL1, CS, CSE1L, CSNK2A1, CSNK2A3, CTBS, CTDSP2, CTH, CTHRC1, CTNNA3, CTNNB1, CTPS1, CTSC, CTSL, CXCL2, CXCR4, CYB5A, CYP1A1, CYP1A2, CYP26A1, CYP27A1, CYP2A13, CYP2A6, CYP2A7, CYP2B6, CYP2C18, CYP2C19, CYP2C8, CYP2C9, CYP2D6, CYP2D7, CYP2J2, CYP39A1, CYP3A4, CYP3A43, CYP3A5, CYP4A11, CYP4A22, CYP4F11, CYP4F12, CYP4F2, CYP4F22, CYP4F3, CYP4V2, CYP4X1, CYP7B1, CYP8B1, DAO, DBH, DBT, DCAF11, DCAF16, DCAF6, DCAF7, DCP2, DCPS, DCTN5, DCXR, DDTL, DDX6, DECR1, DEFB1, DENND4A, DEPDC7, DERL2, DGAT2, DHODH, DHRS1, DHRS4L2, DHTKD1, DHX57, DHX9, DIAPH3, DIO1, DKK1, DKK4, DLGAP5, DLK1, DMGDH, DMRTA1, DNAJC10, DNAJC25, DNASE1L3, DNMT3A, DOK6, DPEP1, DPYD, DPYS, DRAM1, DSG1, DTX1, DUSP16, DUSP9, DYNC1H1, DZIP3, ECHDC2, ECHDC3, ECHS1, ECI2, ECM1, ECT2, EDEM1, EDIL3, EDNRB, EEF1G, EEF2, EEIG1, EFEMP2, EGFR, EGLN1, EHBP1, EHHADH, EIF2S3, EIF3E, EIF4B, ELP1, ENAH, ENO3, ENPEP, ENTPD5, EPAS1, EPB41L4B, EPCAM, EPHA2, EPHX1, EPHX2, EPPK1, ERN1, ERP27, ESM1, ESR1, ESRP2, ETFA, ETFDH, ETFRF1, ETNPPL, ETS2, EXOC7, EXPH5, EXT1, F11, F12, F13A1, F13B, F8, F9, FAH, FAM107B, FAM110C, FAM117B, FAM20A, FAM217B, FAM3B, FANCD2, FBLN1, FBP1, FCAMR, FCGR2B, FCN2, FCN3, FDFT1, FDX1, FETUB, FGD4, FGF14, FGFR2, FGG, FGGY, FH, FIGN, FKBP10, FKBP14, FLNA, FLVCR1, FMNL2, FMO3, FMO4, FMOD, FNDC4, FNDC5, FOLH1, FOXP2, FOXQ1, FRAS1, FRRS1L, FRZB, FTCD, FURIN, FUS, FUT8, FXYD1, FYB2, G0S2, GABARAPL1, GADD45G, GAREM1, GAS2L3, GATM, GBA3, GBE1, GBP1, GBP7, GCDH, GCGR, GCH1, GCKR, GCLC, GCLM, GCSH, GDA, GDF2, GFOD1, GFRA1, GGCX, GHITM, GHR, GJC3, GLG1, GLIS3, GLS, GLS2, GLT1D1, GLYAT, GLYATL1, GLYCTK, GNA12, GNA14, GNAO1, GNAS, GNE, GNG4, GNMT, GNPAT, GOLT1A, GOT1, GOT2, GPAT3, GPC3, GPD1, GPLD1, GPSM2, GPX7, GRAMD1A, GRAMD1C, GRAMD4, GRB14, GREB1, GREM2, GRHL1, GRHPR, GRK3, GRPEL1, GSTA1, GSTA2, GSTA3, GSTA5, GSTK1, GSTP1, GSTZ1, GUSB, GXYLT2, GYS2, H1-2, H2AC11, H2AC12, H2AC13, H2AC17, H2AC19, H2AC20, H2AC6, H2AC8, H2BC11, H2BC14, H2BC17, H2BC21, H2BC5, H2BC9, H3-3A, H3C11, H3C12, H3C15, H3C2, H3C4, H3C7, H4C11, H4C12, H4C15, H4C4, H4C5, H4C8, H6PD, HAAO, HABP2, HABP4, HADH, HAGH, HAL, HAMP, HAO1, HAO2, HDAC2, HEATR1, HEATR6, HECTD2, HELLS, HERC5, HGD, HGF, HGFAC, HHIP, HIBADH, HIBCH, HIF1AN, HIGD1A, HIP1, HIVEP1, HJV, HMGB2, HMGCL, HMGCS2, HNRNPA1, HNRNPA1L2, HNRNPA3, HNRNPR, HOMER2, HOOK1, HP, HPD, HPGD, HPR, HPS5, HPX, HRG, HSD11B1, HSD17B13, HSD17B2, HSD17B6, HSDL1, HSF2, HSP90AB1, HSPB1, HSPG2, HTR1D, IBTK, ICAM1, ID1, ID2, IGF1, IGF2BP1, IGF2BP2, IGF2BP3, IGFBP2, IGFBP5, IL13RA1, IL13RA2, IL18R1, IL1RAP, IL1RN, IL32, IL33, IL4R, ILF2, ILF3, IMPDH2, INHBB, INHBC, INPP1, INPP5D, INSIG1, INTS2, IPO9, ISOC1, ITGA2, ITGA6, ITIH1, ITIH4, ITM2C, ITSN1, IVD, IYD, JAG1, JARID2, KAT2B, KCND3, KCNJ15, KCNJ5, KCNK1, KDELR1, KDM1A, KDM5B, KDSR, KHK, KIF11, KIF18A, KIF20A, KIF20B, KIF23, KIF26B, KIF2A, KIF3A, KIF5B, KIT, KITLG, KIZ, KLHL2, KLKB1, KMO, KNG1, KNTC1, KPNA5, KPNB1, KYNU, L3MBTL4, LACTB2, LAMA4, LAMB1, LAMC1, LAP3, LAPTM4B, LARP1B, LARP4, LBP, LDB1, LDHD, LDLR, LEAP2, LEF1, LGR5, LGSN, LIFR, LIPG, LNPEP, LNX2, LONP2, LONRF2, LONRF3, LPA, LPCAT2, LPIN2, LRG1, LRIG3, LRP12, LRRC1, LRRK2, LTA4H, LTB, LURAP1L, LYVE1, LYZ, MACO1, MACROH2A2, MAGED1, MAGED2, MAGED4, MAOA, MAOB, MAP1B, MAP2K3, MAP4K4, MAP7, MARCKS, MARCO, MASP1, MASP2, MAT1A, MATR3, MBD4, MBL2, MBNL2, MCC, MCCC1, MCL1, MCM6, MCTP1, MEAF6, MED12, MEGF9, MFAP3L, MFGE8, MFSD2A, MGAT4A, MGAT5, MGLL, MGST1, MIA2, MIB1, MID1, MIS18BP1, MKI67, MLIP, MMAA, MMD, MMP14, MMP2, MMS22L, MMUT, MOCOS, MOCS1, MOGAT2, MPC1, MPDZ, MRO, MSH2, MSH5, MST1, MT1A, MT1B, MT1E, MT1F, MT1G, MT1H, MT1HL1, MT1M, MT1X, MT2A, MTARC2, MTBP, MTHFD1, MTHFS, MTMR2, MTR, MTX3, MUC3A, MYH10, MYO1B, MYO1D, MYOM1, N4BP2L1, NAAA, NAMPT, NAP1L1, NAPA, NAT2, NAT8, NAV2, NBAS, NBDY, NCAPD2, NCAPG, NCOA3, NDC80, NDRG1, NDRG2, NDRG3, NDUFAF4, NDUFV2, NEDD1, NETO2, NFAT5, NFIL3, NFKBIZ, NHERF2, NIPAL1, NIT2, NKD1, NNMT, NNT, NOCT, NOMO1, NOMO2, NOMO3, NOTCH3, NPM1, NPNT, NPY1R, NR0B2, NR1I2, NR1I3, NR2C2, NR5A2, NRG1, NSD3, NSUN6, NT5DC2, NTN4, NUAK1, NUDT21, NUDT4, NUDT4B, NUDT7, NUF2, NUGGC, NUP205, NUP37, OAF, OCIAD2, OGDHL, OIT3, OLFML2B, OLR1, ORM1, ORM2, OSBPL3, OSBPL9, OTC, OXCT1, PABPC1, PALM2AKAP2, PAMR1, PAPPA2, PAPSS1, PAPSS2, PARD3B, PARP9, PARPBP, PBLD, PCCA, PCCB, PCGF2, PCK1, PCK2, PCSK6, PDE5A, PDGFRB, PDIA5, PDLIM5, PDZD8, PEA15, PEG10, PEG3, PEMT, PEPD, PFKFB1, PFKM, PGAP1, PGAP4, PGLYRP2, PGM1, PGM2, PGRMC1, PHF6, PHIP, PHKA2, PHLDA1, PHYH, PHYHIPL, PI4K2B, PIGR, PIGU, PIK3AP1, PIK3C2G, PIP4K2B, PIPOX, PKM, PLA1A, PLAAT3, PLAAT4, PLAC8, PLAG1, PLCG1, PLEK2, PLG, PLGLB1, PLIN2, PLK1, PLPP3, PLS1, PLVAP, PLXNA1, PLXNC1, PM20D2, PNMA1, PNPLA8, PODXL, POLD3, POLG2, POLR2M, POMK, PON1, PON3, POR, PPA1, PPARGC1A, PPIF, PPP1CC, PPP1R1A, PPP1R2, PPP1R9A, PPP2R1A, PPT1, PRAG1, PRC1, PRG4, PRIM1, PRKAA2, PRKCD, PRKD3, PRKDC, PRMT1, PROS1, PROZ, PRPF40A, PRPF8, PRR11, PRRG4, PRSS8, PRTG, PRUNE1, PSMA5, PTBP2, PTBP3, PTER, PTGR1, PTH1R, PTK7, PTMA, PTP4A3, PTPN14, PTPN3, PTPRG, PTS, PUS7L, PXDC1, PXMP2, PYGB, PZP, QDPR, R3HDM1, RAB11FIP2, RAB17, RAB27A, RACGAP1, RAD21, RALGAPA2, RAP2A, RAPGEF5, RARRES2, RASAL2, RASGEF1B, RASGRF2, RASSF3, RAVER2, RBKS, RBL1, RBM12B, RBM47, RBMS1, RBMX, RBP5, RCC2, RCN2, RDH16, RDH5, RDX, REEP6, REPS2, RERE, RETREG1, RETSAT, RFX3, RFX7, RGN, RHNO1, RHOBTB1, RHOD, RIDA, RIPK4, RNASE1, RND1, RND3, RNF125, RNF130, RNF152, RNF157, RNF43, RNFT1, ROBO1, ROCK2, RPL10A, RPL13, RPL13A, RPL17, RPL18A, RPL21, RPL27, RPL37, RPL4, RPL6, RPL7, RPL8, RPL9, RPLP0, RPLP1, RPS13, RPS18, RPS19, RPS2, RPS21, RPS27, RPS3, RPS3A, RPS5, RPS9, RPSA, RSPO3, RTP3, RUNDC3B, S100A8, SAA1, SAA2, SAA4, SACK1D, SACS, SAE1, SALL1, SAP130, SAR1B, SARDH, SASS6, SBNO1, SCAMP5, SCML2, SCN9A, SCP2, SDC4, SDHB, SDHD, SDS, SDSL, SEC14L2, SELENBP1, SEMA6D, SENP1, SEPSECS, SERINC2, SERPINA1, SERPINA10, SERPINA11, SERPINA3, SERPINA6, SERPINB8, SERPINB9, SERPINC1, SERPINE1, SERPINE2, SERPING1, SERPINI1, SERTM2, SESTD1, SETDB1, SF3B3, SGK2, SGMS2, SGTB, SH3RF1, SHB, SHBG, SHFL, SHMT1, SIAE, SIAH1, SINHCAF, SIPA1L2, SLC10A1, SLC15A1, SLC16A10, SLC16A2, SLC17A3, SLC17A4, SLC19A3, SLC1A1, SLC1A5, SLC20A1, SLC22A1, SLC22A10, SLC22A7, SLC25A15, SLC25A16, SLC25A18, SLC25A20, SLC25A36, SLC25A47, SLC25A6, SLC27A2, SLC27A5, SLC28A1, SLC29A4, SLC2A10, SLC31A1, SLC35D1, SLC37A4, SLC38A2, SLC38A3, SLC38A4, SLC38A6, SLC39A10, SLC39A14, SLC39A6, SLC3A1, SLC41A2, SLC43A3, SLC46A3, SLC4A4, SLC4A7, SLC51A, SLC6A1, SLC6A6, SLC7A11, SLC7A2, SLC7A6, SLC9B2, SLCO1B1, SLCO1B3, SLCO2B1, SLF2, SLITRK3, SLPI, SMAD2, SMARCB1, SMARCC1, SMARCE1, SMC2, SMC3, SMC4, SMCO4, SMIM14, SMOC2, SMPD1, SMPD4, SMPDL3A, SMYD2, SNAI2, SNTG1, SOCS2, SOCS6, SOD1, SOD2, SORBS1, SORCS2, SORL1, SORT1, SOX4, SOX5, SPARCL1, SPAST, SPATA6L, SPATS2, SPOPL, SPP1, SPP2, SPRY1, SPRYD4, SQLE, SQOR, SRD5A1, SRD5A2, SRGAP2, SRGAP2B, ST3GAL6, ST6GAL1, ST8SIA3, STAB2, STEAP3, STEAP4, STIL, STK26, STK39, STMN1, STOM, STT3B, STX7, STXBP1, STXBP4, STXBP5, SUCLG1, SUCLG2, SUCO, SULT1A1, SULT1A2, SULT1B1, SULT2A1, SUMO2, SUPT3H, TACC1, TAOK1, TAPT1, TARBP1, TAT, TBCK, TBX15, TBX2, TCEAL8, TCTN2, TDO2, TENM1, TET1, TEX9, TFR2, TGFB2, TGM2, THRA, THRSP, THY1, TIA1, TIGD2, TIMD4, TJP2, TKFC, TLCD4, TLR3, TLR4, TM6SF2, TMC7, TMEM131L, TMEM167A, TMEM176A, TMEM176B, TMEM181, TMEM220, TMEM237, TMEM45A, TMEM67, TMEM98, TMOD1, TMPRSS2, TMT1A, TMT1B, TNFRSF19, TNFRSF1A, TNFSF14, TNIK, TNKS, TOMM20, TOP2A, TP53, TPMT, TPR, TPRG1, TPST1, TRIB1, TRIB2, TRIM15, TRIM24, TRIM28, TRIM55, TRIM71, TRMT11, TRPC1, TSKU, TSPAN13, TSPAN3, TSPAN5, TSPYL5, TST, TTC39C, TTLL4, TTPA, TUBA1B, TUBD1, TUBE1, TUG1, TULP3, TULP4, TUSC3, TXNDC11, UACA, UAP1, UBAP2L, UBE2Q2, UGDH, UGGT1, UGP2, UGT1A1, UGT2A3, UGT2B10, UGT2B11, UGT2B15, UGT2B17, UGT2B28, UGT2B4, UGT2B7, UNC5CL, UNK, UPB1, UROC1, USP11, USP12, USP2, USP22, USP27X, USP38, USP46, UTRN, VAT1, VCAN, VIM, VIPR1, VNN1, VPS33A, VPS35, VPS54, VWF, WDHD1, WDR35, WDR72, WDR76, WWC1, XBP1, XDH, XPR1, XRCC5, YEATS2, YWHAZ, ZBTB38, ZBTB40, ZC2HC1A, ZC3HAV1L, ZCCHC2, ZDHHC2, ZDHHC20, ZFR, ZG16, ZNF107, ZNF117, ZNF124, ZNF226, ZNF283, ZNF391, ZNF430, ZNF431, ZNF468, ZNF512, ZNF518A, ZNF594, ZNF607, ZNF608, ZNF660, ZNF704, ZNF711, ZNF724, ZNF738, ZNF92, ZSWIM5, ZSWIM6

Column: NIHMS2084066-supplement-Supplementary_Tables.xlsx-Supp_Table_9-Unnamed_1
Genes (343): ABCD4, ABI3BP, ACACA, ACER3, ADAMTS1, ADAT2, AFG2B, AHCY, AK4, AKT3, AMN, ANGEL1, ANK3, ANKRD6, ANTXR1, ANXA1, AP1G2, AP1S2, ARHGAP10, ARHGEF10, ARHGEF6, ARID5B, ARMCX1, ARSL, ASAH1, ATP7A, ATP7B, AXL, BCL2, BHLHE41, BNC2, C1QTNF1, C2orf72, CACNA1C, CALD1, CAMSAP3, CAPN2, CAV2, CCDC146, CCDC7, CCDC71L, CCL2, CCN1, CD200, CD58, CD9, CDC42EP3, CDK10, CENPV, CH25H, CHKA, CHMP3, CLEC2B, CLIC4, CLUH, CNRIP1, COA4, COASY, CPNE1, CRYBG3, CSGALNACT2, CTSK, CTTNBP2NL, CYBRD1, CYRIA, CYTH3, DCN, DDR2, DDRGK1, DENND6A, DGKE, DGKH, DLK1, DMD, DNAJA3, DOLPP1, DPT, DRG1, DUSP18, EARS2, EBP, EDNRA, EEIG2, EGR2, EGR3, EIF6, EMP1, ENTPD6, EPB41L2, EPB41L4A, EPHA3, ERBB3, ERCC2, ETS1, FAP, FAR1, FAR2, FASN, FASTK, FCGR2C, FCHO2, FCHSD2, FGF7, FGFR4, FILIP1L, FLI1, FOXA1, FOXA2, FOXRED1, FPR3, GABBR1, GALT, GAS1, GEM, GGTA1, GLIPR1, GLIPR2, GLT8D2, GNB4, GPNMB, GPRIN3, GREB1, GTF2H4, HACD4, HACL2, HDAC6, HECA, HIC2, HIF1AN, HLA-DPA1, HNF1A, HSPB8, HUWE1, IFI16, IGF2BP1, IGF2BP2, INPP4B, IQGAP1, ISY1, ITPRIP, JAM3, JHY, JUNB, KANK2, KANK4, KAT2A, KCNE4, KCTD12, KIAA0825, KIAA1958, LBH, LDAF1, LGALS3, LHFPL6, LRCH2, LRP5, LRPPRC, LTBP1, LUM, MAGED1, MAMDC2, MAML2, MAP2, MAP3K5, MAPK10, MAVS, MB21D2, MBOAT1, MCCC2, MEF2A, MEF2C, MEN1, METTL17, MFAP4, MGLL, MGP, MIEF1, MITF, MIX23, MOB3B, MORC2, MOV10, MPI, MRPS18B, MRPS2, MRPS7, MS4A4A, MSR1, MSRB3, MTG1, MTMR6, MYO5A, MYOCD, NELFCD, NEXN, NFASC, NIBAN1, NIPSNAP1, NOB1, NR4A3, ODF2L, OMD, OSBPL1A, OSBPL8, OSTF1, P3H2, PAG1, PCDH7, PCDHGB7, PDCD1LG2, PDE1A, PDE3A, PDE4B, PDGFRA, PFKL, PGAP2, PICALM, PIK3R2, PJA2, PLA2R1, PLEKHH1, PLXDC2, PLXNB1, PMM1, PMP22, PMPCA, POLR3A, POLRMT, PPP1R12A, PRDM1, PRELP, PRICKLE1, PRKACB, PRKCZ, PRKG1, PRPSAP1, PTCD1, PTGS2, PTPN12, PTPN13, PTPRF, QKI, RAB31, RAB8B, RABGEF1, RARB, RASSF2, RBMS3, RCAN2, RERG, RFTN1, RGL1, RGS2, RGS4, RHOQ, RIMKLB, RNF150, RNF180, RPUSD3, RPUSD4, RRAS, RSU1, RTKN, SAMD9, SAMD9L, SASH1, SCML2, SDCBP, SEL1L3, SEMA4G, SEPTIN4, SEPTIN7, SETBP1, SGCD, SH3BGRL, SH3RF1, SKIC2, SLC24A3, SLC25A1, SLC25A10, SLC25A24, SLC29A4, SLC35D2, SLC39A5, SLC66A3, SLC9A9, SLIT2, SLK, SMG5, SMIM10, SMUG1, SOCS4, SPIRE1, SRC, SREBF2, SSBP2, SSPN, STK17B, STK35, STK38L, SULT1C2, SWAP70, SYNE1, SYNPO, SYNPO2, TANC2, TARBP1, TCF4, TDRP, TGFB1, THSD7A, TIMP2, TLCD1, TLR4, TLR5, TLR7, TM6SF1, TM9SF4, TMEM161A, TMEM177, TMEM47, TMSB4X, TRAP1, TRIM71, TSHZ3, USP27X, VARS1, VIM, VWCE, WDR47, WWTR1, ZEB2, ZFAND2B, ZFP3, ZFPM2, ZFYVE16, ZMYM3, ZNF25, ZNF438, ZNF512B, ZNF699, ZSWIM5, ZSWIM6

Column: NIHMS2084066-supplement-CTAT_Methods.pdf-6-DLK1
Genes (18): AFP, ALDH2, APCS, APOC4, AQP9, BUB1, C1S, CYP2E1, DLGAP5, DUSP9, E2F5, GHR, IGSF1, LGR5, NLE1, PNN, RPL10A, VIM
